Paper: PMC7153540
Gene lists read by software from the paper's tables and supplementary files (Rummagene). Names were converted to human gene symbols, whatever the organism studied; row order is not kept.

Column: KADI_9_1738791.nxml--Genes
Caption: harvested at indicated days post-transfection. The sequences of the specific siRNAs are listed in **Table 1**  The primers and siRNAs used in this studyGAPDHPPARGFASADPNFABP4LPLUCP-3FFAR2FFAR3ACCSREBP-1 cSiRNA-FFAR2SiRNA-FFAR3
Genes (7): FABP4 FAS FFAR2 FFAR3 GAPDH LPL PPARG
